Paper: PMC3883923
Source: Rummagene, which extracts columns of genes from supplementary tables. Genes are given as human symbols even where the study used another organism, and not in the table's order.

Column: v1.xml-Table_2-Gene
Genes (13): ARRB1 NRXN3 ITGA6 SLC6A3 GABRG3 GRIN2A GRIN2B DBH NCAM1 TH TPH1 DRD3 DRD2
